Gene lists read by software from the paper's tables and supplementary files (Rummagene). Names were converted to human gene symbols, whatever the organism studied; row order is not kept.

Genes (21): CRP, NR1I3, APOE, THBD, NR1I2, NR3C1, TGFB1, GGCX, CYP2C19, NEDD4, APOB, CYP1A2, CALU, GATA6, GATA4, EPHX1, UGT1A1, CYP3A4, VDR, IL1B, VEGFA
Column: js9-110-6528-s002.docx-2-Gene

Paper: PMC11487003
